Paper: PMC6536300
Source: Rummagene, which extracts columns of genes from supplementary tables. Genes are given as human symbols even where the study used another organism, and not in the table's order.

Column: v1.xml-Table_1-Symbol
Genes (18): ST6GALNAC1, B4GALT3, DAG1, TRIB3, RNASE1, MYOM3, ALS2CL, ITPR3, TBC1D7, ARAP3, ZNF467, THBD, SYNE3, CCM2L, ITGB4, FAM167B, CAMKK1, CBX2
